Paper: PMC4653619 (part 2 of 6)
Source: Rummagene, which extracts columns of genes from supplementary tables. Genes are given as human symbols even where the study used another organism, and not in the table's order.

Column: srep16882-s3.xls-Fig2_48_h-id
Caption: Supplementary Table S4
Genes (1179): TPD52L2, PKM, EZH1, CNOT6, BBX, PSME2, SMCO4, SOX4, SHROOM4, INO80E, MLLT3, ABCB1, CARD14, CXCR2, STK16, ALAD, RUNX3, MT1F, COMMD4, SUMF1, IKBKB, GSG1, ACAD10, RPGRIP1, LGALS3, NCS1, STARD4, PMM1, KDM1B, ACOT2, STEAP1, SLC35D2, WDR6, CTSC, SNX29, GNG2, TXNDC15, MT1G, GLRX2, CXorf65, ABCB7, ZNF333, EHD4, SLC39A8, ATP5F1E, ERCC5, ITGA9, MASP2, INPP4A, AAMDC, BCL9, KIAA1671, COLEC12, TAFAZZIN, MYG1, CST3, IFI27L1, COX8A, NOP53, HSD17B4, ATP7B, VANGL2, SNORC, ZNF7, TRPM2, ZFP28, EEF1D, LZTFL1, SPNS3, PEA15, SLC18B1, NBPF1, HNRNPLL, RAVER2, APBA1, SMDT1, PAIP2B, KCTD7, TTC21A, AKR1C2, LY6G5C, WDR91, ZNF510, ANKLE1, REEP3, ADAT1, CALCOCO2, FNBP1, PSMD12, ZMAT5, ARMC9, MAD1L1, MT1A, RABL3, ITGAL, SLC7A1, HPS1, ADAR, TMPO, HDAC11, TPGS1, HSP90B1, RAB9A, ADH5, AKIP1, HERPUD1, FBXL8, ESRRA, ZNF571, DSEL, C12orf76, CRYGS, FLVCR2, FAM229A, ZNF616, DMD, TMTC2, SENP1, NANOS3, PLEKHM1, ACOT8, EPB42, OPN3, MADCAM1, ANXA3, PPP1CA, ALDH9A1, MS4A4E, HSF4, SNX27, AIP, HS1BP3, KCNG1, UCN2, TKFC, SIGLEC11, IFITM2, CLEC2D, SHISAL1, NOMO3, SPTBN4, C10orf95, PCDH12, FCGR1A, IL27RA, RAB36, SPNS1, PPOX, IGF2BP1, ADAT3, A1BG, HSBP1L1, JAKMIP2, MYLK4, CAMLG, IQCK, RANGRF, OXSM, FXYD6, PDE7B, CHKA, PGM2L1, HEG1, FOSL1, ZNF671, BORCS6, FCER1A, TOR2A, RNASE6, RCN1, UBE2E2, PADI2, PCDHGB7, RALY, GDF15, IGSF22, SLC41A3, ASAH1, FGD6, TRAF3IP3, DENND1A, PAPSS2, LDAF1, UNC5A, DDTL, FGD2, CLDN15, SEPTIN9, CIITA, MXD3, PLXNC1, STARD13, SIGLEC10, EXD3, TRIM3, GTF2IRD2, TMEM94, NFKBIL1, ISOC1, BTBD2, RPL10L, TSC22D3, PITPNB, TMEM168, ALDH6A1, PCOLCE2, YIPF5, ANXA6, RPS20, SPPL3, CREB3L4, PYHIN1, FHL1, GPNMB, QTGAL, TOMM7, DRC12, CYB5R2, ESR1, FHIT, PDIA3, SIDT1, SLC35F5, UCN, KCNN4, NHSL1, ESYT1, SNTB1, CD37, CSNK2A1, VILL, KBTBD8, ARL10, CHSY1, KIFAP3, CABYR, PNN, STK32B, ECH1, COG4, EGFL8, NQO1, ZNRF1, SH2D4A, NEK6, ARHGEF1, USP13, PABPN1, TNFRSF10D, LOXL3, MROH6, SNX1, ZFR, DNASE2B, CCDC154, BID, TMEM80, TEF, MCC, GNRH1, FAM50A, COLQ, DNAJC1, GDPGP1, SLC2A11, SHLD1, AHCTF1, ANKEF1, TSPAN3, SEC24D, MLPH, CNOT12, MPZ, TAF1B, RBPJ, FJX1, SLC39A6, NPIPB5, ACP2, PRRC2C, SINHCAF, NRXN2, HK3, RAB5IF, C16orf46, MIGA1, PCNT, SLC29A4, IL11RA, MPP3, ZNF775, KLHL11, PTCH2, STAC3, HADHA, NPL, MBP, COBLL1, TGS1, HEXB, PLEKHA2, ZNF440, COL23A1, AXIN1, CFD, ABCA7, ZCWPW1, MTIF3, MACC1, DDX60L, MIDEAS, SRPK1, BMP8A, DNAJC10, PCM1, EPAS1, WIPF3, TNPO1, CTNND1, GPER1, FOXC1, C1QTNF3, ARVCF, PTP4A2, ABAT, OTUD4, FAM184B, HLA-DMA, SPSB3, NUP214, RHO, PHF7, APEX2, GEMIN8, TRIM44, OXER1, MROH7, ITM2C, DNM3, SLC27A3, TBKBP1, TMEM14A, ARHGDIA, MARCKSL1, PPP3R1, SLC25A45, AMY2B, FCGRT, PNPLA7, TCF4, ARL4C, OXTR, PLS1, DHRS4, GYPC, NMNAT3, KCNJ6, TSPAN4, TRIM73, SMIM10, GLMP, ATOH8, KPNA1, CDKN1C, SNCA, XPO7, NPIPA1, RUNDC3A, TP53INP1, ENAH, NUDT14, KCTD14, ADIRF, AMY1B, TMEM255B, USE1, CCDC28B, TAF6L, HEXA, MBOAT2, USF2, CIPC, FAM135B, MOK, CD69, ADNP2, ECHDC2, ZNF496, KRABD3, NOA1, NSA2, CD300LB, RAB39A, RIOX2, ACADS, KIF5C, MTRR, MACROH2A2, CCR2, ZSWIM9, GUCY1B1, HOXA1, SFMBT1, TMEM38B, STEAP2, STMN3, ZNF564, ACBD4, TUBGCP6, A2M, MCRIP1, NDUFS4, SCLT1, LYZ, STAT1, ARHGAP15, MTHFD2, GTF2IRD1, ATP2A2, PGM5, PPM1N, ATP8B3, WBP2NL, ALG10B, LRP5, BEX1, ZNF256, ISYNA1, MTURN, SYVN1, BCKDHA, MGAT1, GSR, TRAM1, SNX30, ADGRG6, SPECC1L, CDK12, HTR2B, SSH2, CTTNBP2, VSIG10L, NUP153, FABP3, COL9A3, IGBP1, PARVG, GLB1, DHRS1, SMTN, BAIAP2, NINL, LY75, STAT5A, LFNG, EVA1C, VAV2, PKN3, APMAP, WDR19, UQCRB, POGK, STEAP3, CBX8, LY9, TSPAN7, GKAP1, FGFR1, PCK2, TPRA1, RPS25, PKIA, GP1BA, MYOF, PPP3CA, ZBTB4, TNFRSF18, NLRP2, PROCA1, PSMD1, CA13, IL11, ZNF763, GTF3C4, IL12RB2, PTPRD, DHRS9, ATRN, PDLIM5, H2AC25, PLAAT4, MMRN2, KIAA1614, SNAPC2, WDR59, ZNF449, LRRC8B, NPIPB13, DELE1, SDS, CDKL3, TMEM175, GGACT, DCTN3, TTBK2, MICALL2, ZNF362, ZNF528, CARMIL1, GDE1, ASCC2, PCDHGC3, WASHC3, SLC25A35, SLC26A11, GRN, CYTH3, TMEM41B, GTPBP4, DUSP6, PPP2R1B, CSRP1, PDK2, RNF170, NUP62, TMEM171, STEAP1B, PODNL1, LSM6, SEMA6C, AHNAK, PCBP2, C9orf85, COL7A1, SFXN5, LNPK, NINJ2, PLAU, SLC35B2, LIMA1, APH1A, ZNF331, MKNK1, TUBB3, NEIL1, AGFG2, TES, NOMO1, GHRL, MLXIP, FRRS1, PCSK4, NPFF, DNAJA4, BRD8, CD47, CENPE, METTL1, CD58, SLC43A3, HYAL2, UBE4B, CD27, NDST2, RTN4R, USP37, NEK3, CACNA2D3, UBQLN4, HDGF, GPR146, NLRP12, SSH3, KIAA1549, MAP3K6, CCL19, COL5A2, EGFL7, TRPV4, ZDHHC21, COA5, CRYBG1, TCAP, ERBB2, ATP6V0D2, CALD1, EGLN2, TBX3, PEF1, ATP6V0A2, CYP4F11, CD163L1, MESD, TRNP1, AIM2, EXOC3, SELENOW, PLPP7, SSBP2, ZNF652, OTOA, ADAMTS2, PIWIL4, CCDC9B, CRACDL, PGLS, SRI, DYNC1LI2, FLVCR1, ABHD17C, SLC60A2, C3orf62, LDLR, CD74, ARCN1, DNMT3B, MYOM1, NOTCH4, RAB21, ZNF248, DZANK1, GRIP1, CLCN6, ZNF433, NDUFA1, ARAP2, FMC1, RASL10A, SEC16A, CNRIP1, GAB3, FAM219B, SLC26A2, COX7A1, DHDH, TBC1D10C, PDSS1, ECI2, IPO13, ALG2, LRWD1, TPM1, FBP1, CLU, NTAN1, FKBP4, ARRDC2, KRT18, FKBP5, MAMDC4, NEXN, INAVA, PIGM, TBC1D2, HPS4, TMEM51, ARMH1, CPTP, ZNF589, CORO7, PARP8, ORAI3, SH3KBP1, FUT4, AMMECR1L, ZZZ3, SYTL3, NDRG2, POLR3GL, L3MBTL1, PKD2L1, CAPS, ADAM28, ACYP2, GRK2, TNS1, ACCS, MT1H, BPNT2, IL6R, HAUS4, TP53I3, PFKP, NFKBID, RRAGD, LAMC2, COQ10A, ZNF395, NR1D1, UGDH, LENG1, HRH2, ELAVL1, NAF1, CSNK1A1, CARD19, RAB10, GNAS, SIRT7, MTCL3, COQ7, SERPINF1, HMGA2, TRAF2, RIN3, LAP3, NECTIN3, NDUFS2, TFAM, SNX21, SLC4A11, IGFLR1, ADA2, PDXDC1, ULBP2, AGBL5, INVS, SSC4D, DGKE, WNT5B, MROH8, PPP2CA, MRPL10, KITLG, ZCCHC2, H2AZ2, EPN1, ZSWIM5, PPP1R37, TOP3B, CXorf38, TNFRSF10B, SIGLEC12, CXCL10, KBTBD11, HSPA1A, CCDC107, HSPA4L, SMS, RPS9, SLC39A10, CORO1B, LSR, SPACA9, P2RY2, DNAJA1, RTN3, LYPLA2, AARS2, RASL11A, MGST1, LBX2, ARRDC1, ACSF3, XPO5, CPNE9, AMDHD1, FAM111A, NID2, C17orf58, CLMN, LIMD1, SNX11, KIFC2, EIF4EBP3, PCYOX1, LY96, HSDL2, PPP1R14C, TNFRSF8, ZFAT, MRPL54, FOXQ1, LMLN, PSAP, ZNF18, CIZ1, EXTL2, BBS5, EIF2AK2, DIAPH2, MAST3, GPS2, ZSCAN2, AHRR, SAFB, SIAH2, PLPP5, TNFRSF12A, SMIM29, NUPR1, DNASE1L1, ITGA3, ADAMTS8, GTF2H3, WASHC2A, SH2D3C, ZBTB2, SLC24A4, TMPPE, TCEAL4, GSN, CNNM3, DUSP28, GJA1, S100B, C15orf62, SNN, CNPY4, YPEL1, IRF8, ZFP14, METTL23, TEPSIN, HSD17B11, PTPRN, TTYH3, SAFB2, GRIN3B, DAPK2, LIPE, TMEM52B, PRR7, DMAC2, MPPED2, ATP6V0D1, SIRT2, HLA-DPB1, ZNF490, HSF1, PZP, ARPC2, DYRK1B, TMEM134, DNASE2, TREML4, HMGXB4, ZNF506, SELENOI, NOAZFP, EEF1A1, SULT1A2, ING4, ZNF165, PLEKHH3, PRKCQ, NICOL1, BBC3, ACSM5, NSFL1C, CDC42EP3, MEGF6, DHRS4L2, TNC, MYO9B, ISG15, MAX, OLFM2, TOP6BL, SH2D2A, PEX39, CENPT, EPB41L1, EPHB6, LIMCH1, ALOX5, RDH11, ARHGEF10L, TMEM87B, TBC1D22A, TRIM9, PEX6, RXRB, GCNA, TNFSF12, ABCC2, PRRT4, YWHAG, RASGRP4, ABHD17A, CMAS, TNFRSF10A, IFFO1, MDM2, EIF4G3, PTPRN2, KLHDC7B, LPCAT2, DHRS12, PHLDA2, TRIB3, ALCAM, PPFIBP2, AKR1C1, CLDN1, TFG, LMAN1, PLCB3, OGDH, GNG7, RFX1, CFAP410, PBXIP1, RNF113A, PAK2, PPP1R21, AP4M1, ANKZF1, PDCD4, ZNF597, LIN54, STX2, ICA1, GLCE, FEM1C, TAP2, CHRNA6, CHMP2A, ZNF875, FBXL18, ZFYVE19, RTN1, TUBA4A, ANKAR, PIK3IP1, PHACTR2, ATP1B1, DTX1, DNAAF9, FEZ2, MFGE8, ZNF575, ATP5IF1, PHC2, ENO4, SLC16A5, ZNF524, NAPRT, FXYD5, SP4, LSM14B, UFC1, DIABLO, FYCO1, NECTIN4, SGMS2, PELO, FAS, AMMECR1, GDPD3, SLC38A6, ACSL6, SMAD1, LRP8, KLHDC2, UVSSA, FAM241A, CLN3, KRT10, SLC8A1, FOLR2, PPA2, PXK, TNFRSF14, MT1X, CEP63, UQCRC2, TTYH2, IRF2BP1, UNC119B, TIGD2, CDS1, GATA3, CNPPD1, APCDD1L, SDR39U1, GNAL, EFHC1, LAPTM4B, KRABD4, ZNF177, ATP6V1A, SCAMP4, ZRSR2, ZFP1, KLK1, ZDHHC9, IL18R1, KPNB1, TPMT, SGSH, DRAP1, SEC31B, SLC39A11, ACAA2, CACNA1G, ADO, APOBEC3A, LST1, IQGAP2, ALKBH4, PAN2, CPNE1, PTX3, DLG5, SEL1L, TSLIG3C, UBE2S, DHRS3, PDK4, ARMH4, TMEM185B, ZNF471, CTNNAL1, CTSF, ZNF836, LDHD, TCN2, STPG1, SLC30A1, DACT3, STX1A, LYSET, NOXA1, KLHL15, CMPK2, CD163, RASAL1, SGK1, LMBR1, MPPE1, IRF2BPL, LYSMD2, G6PD, PNPT1, SON, ZFP92, SKIL, APOL4, PEX11A, DTNBP1, HS3ST2, CELSR3, ARHGAP19, NSUN4, PDK3, CBX6, ANO10, ASIC3, MMP25, SH2B1, IBA57, DESI1, PCDHGA11, RPS27, CHST14, G3BP1, RUNX2, LTBP2, IFFO2, CD248, TPD52, GREM1, THUMPD2, PTPA, CDC42SE2, SLC35E1, OPRL1, LETM2, HADHB, C4orf36, IFNGR1, CELF6, CPT1A, SEC11C, PKNOX1, ZYX, ZNF439, CADM3, PIF1, XYLT1, MRPL16, EIF3D, SULT1A3, PBLD, RET, C20orf96, ZMYM6, PMEPA1, KIF6, HYI, PTRHD1, PVALB, KRT36, HECTD3, NUBP1, HR, ALDH4A1, LHX6, ELFN1, ZDHHC20, MYH7B, LIMS1, CEBPD, BEND3, HOMER1, WDR70, PRX, FEZF2, RBBP9, NFE2L3, ZNF69, ZFYVE28, OFD1, LDB1, MRFAP1L1, IFI30, ZNF844, HDGFL3, TSNARE1, LGALS9C, RAB3GAP2, TCEAL1, NCDN, PTP4A1, OTOF, NRIP2, BMF, CLN8, CNTROB, GLIPR1, SNX6, LINGO3, SCIN, ZDHHC12, CASP10, COX19, RAD23B, ARHGAP45, AUTS2, MAPK1IP1L, TNNT1, ZNF438, KLF12, MYO5A, FGD3, HDAC5, HENMT1, PDZD7, CASP1, DENND11, FAP, SLC35A1, SLC25A26, CDIP1, DOCK11, CHMP3, VOPP1, CALM3, KCNJ10, PICK1, PAX5, NRSN2, SEPHS2, AVPI1, NAPSA, SKI, ARHGAP33, FBXO10, CCL17, ALKBH7, KATNAL1, IFT57, NUP58, CLEC10A, TIFA, ZDHHC7, CCDC117, PPP3CB

Column: srep16882-s3.xls-Fig2_48_h-name
Caption: Supplementary Table S4
Genes (1189): CDC42EP3, MROH6, SUMF1, PMM1, TOP3B, ANKAR, LGALS3, NOA1, GRIP1, COL5A2, BEND3, ESRRA, TNFRSF12A, GSR, MAMDC4, ZNF616, SLC18B1, TMEM94, PCDH12, GSN, COLEC12, CTSC, BAIAP2, GLCE, ING4, LETM2, FGD3, SPTBN4, EEF1A1, COQ10A, LY75, IFNGR1, ZNF597, KCNJ6, PLEKHA2, C15orf62, HSF4, ZNF177, STEAP1B, ISG15, TFAM, ZFYVE28, LST1, SNORC, SNX27, SLC29A4, FLVCR2, LYSET, MT-CO2, FAS, PDZD7, AGBL5, PTRHD1, PARP8, DHRS3, MAD1L1, CHMP3, HSF1, RNASE6, RPS27, IFFO1, UFC1, EGFL8, ALCAM, HS1BP3, ACOT8, UBQLN4, ACP2, STPG1, SLC27A3, CAMLG, FAM135B, MAST3, ATP7B, MXD3, TAF1B, ANKEF1, UBE2E2, PAPSS2, MDM2, TNFRSF10D, BRD8, NPIPA1, ZNF248, PVALB, HDGF, SLC26A11, VSIG10L, SMIM29, KLHL11, SELENOW, USP13, PTCH2, FCER1A, ZCCHC2, GAB3, PKNOX1, PEX11A, NEK3, RAVER2, CLCN6, CSNK1A1, CST3, CLEC2D, IPO13, MAPK1IP1L, SLC38A6, PTP4A1, ZNRF1, PSMD12, IFITM2, ACADS, ZNF449, NLRP2, AHCTF1, DMAC2, CDKL3, TBX3, CEP63, ARL10, DSEL, SNN, CD58, SCAMP4, FNBP1, RPS9, CCDC117, PARVG, ASAH1, ZMYM6, EPB41L1, WDR6, BMF, PKIA, UBE4B, SLC39A6, HS3ST2, DYNC1LI2, VILL, TBC1D22A, CALM3, LENG1, ALDH4A1, ACSF3, C10orf95, CYP4F11, AGFG2, NSA2, STX1A, CTSF, PGM2L1, EPN1, C2orf81, SPECC1L, CACNA2D3, ALOX5, EXD3, APBA1, ABHD17C, SNX21, ZCWPW1, GDE1, GNAS, MARCKSL1, MTURN, HSP90B1, NECTIN4, MRPL54, NOAZFP, BID, RNF113A, IRF8, STAC3, ERBB2, TPRA1, RUNDC3A, PBLD, C12orf76, ARHGEF10L, DHDH, TNPO1, RAB5IF, TMEM175, SULT1A3, CRYGS, HOXA1, AUTS2, PCBP2, CD248, MCC, A1BG, PCDHGA11, NPL, KLHDC7B, FAM50A, ELFN1, ALG10B, CDC42SE2, MMRN2, PZP, GYPC, MBOAT2, ATP1B1, NCS1, ZNF433, SRPK1, NBPF1, MS4A4E, NPEPL1, SEC24D, CABYR, SLC35F5, TNC, CYB5R2, KCNN4, IL12RB2, KIF5C, SCO2, SINHCAF, TCAP, TSPAN7, ZRSR2, INPP4A, TMPO, ZFP1, LYPLA2, CXorf65, PPM1N, PGM5, DNAJA1, ZNF564, ACYP2, NECTIN3, OTUD4, GP1BA, RTN1, HADHA, ZNF7, EHD4, LRP5, TRPM2, DNASE2B, IBA57, ZNF439, GKAP1, ANKLE1, COMMD4, LIMCH1, FBXL18, INO80E, MACROH2A2, DHRS4L2, NID2, MBP, SLC39A11, TMEM41B, FBXL8, UVSSA, DYRK1B, DHRS9, KLK1, DGKE, ARHGAP19, ZYX, NOXA1, LMLN, SLC2A11, KRABD3, SH2D4A, CNTROB, PHACTR2, SEL1L, ARCN1, PHF7, PPFIBP2, LTBP2, NDUFS4, PPP3CA, A2M, TRIM44, GNG2, COX19, SYTL3, EPHB6, TRIM73, POLR3GL, ARRDC1, COG4, RASL11A, SH2D2A, FKBP4, MRPL10, CFAP410, USP37, LIMS1, MEGF6, IRF2BP1, CPT1A, KIF6, IL11RA, WNT5B, CBX6, TMEM80, ADAM28, ARMH1, MKNK1, BPNT2, DDX60L, ATOH8, EGLN2, AHRR, ACSL6, CASP1, DMD, PRRT4, ZNF575, AIM2, F8A3, NOP53, ZNF331, ALAD, FGFR1, ANKZF1, ALKBH7, ACOT2, BCL9, HRH2, RHO, TBC1D10C, PXK, NFKBIL1, PLEKHM1, LAPTM4B, PDXDC1, ZNF510, L3MBTL1, ARRDC2, CHKA, MESD, CCDC9B, MICALL2, NQO1, CBX8, BCKDHA, SEPHS2, RASL10A, ZFYVE19, ZNF506, TAF6L, KIAA1671, MT1G, TPGS1, PCOLCE2, HECTD3, SKIL, PPP1R37, ZSWIM9, COQ7, OXSM, MACC1, YIPF5, MLPH, ZSCAN2, ADAR, TBKBP1, TRIM9, MTIF3, ALG2, RTN4R, ZNF524, AIP, P2RY2, ZFP92, DUSP14, ZNF471, VOPP1, CSNK2A1, RAB10, HDGFL3, KIFAP3, MYO9B, GTPBP4, KLHDC2, FOLR2, DNAAF9, WIPF3, SPACA9, CMAS, SGSH, OTOF, ULBP2, NUBP1, ARPC2, CD47, STAT5A, CDKN1C, GNAL, STX2, LZTFL1, ZFR, TRIM3, CHMP2A, GLMP, IL11, HNRNPLL, DACT3, TNFRSF8, ISYNA1, NSFL1C, RPL10L, ZDHHC12, LSR, PKM, STARD13, TRAF3IP3, PYHIN1, CMPK2, HPS4, ISOC1, FOSL1, PKD2L1, CARD19, CIZ1, C3orf62, TUBA4A, LGALS9C, DNAJA4, TRPV4, ZNF844, MLLT3, LSM6, CLN3, TMEM185B, HOMER1, PDCD4, NUP62, TRIB3, POGK, ABAT, PDE7B, ARL4C, UNC5A, HYAL2, SIRT7, GTF2IRD2, MPPED2, TES, GPNMB, PKN3, TREML4, KCTD14, HEXB, LRWD1, KRT18, CLMN, CNOT6, WASHC3, GEMIN8, ABCA7, DESI1, CD163L1, FAM111A, TPMT, NAF1, HTR2B, CNPPD1, CIITA, HENMT1, ADAMTS8, HAUS4, ABCB7, FEZ2, SLC43A3, ADGRG6, CACNA1G, ATP5IF1, SLC16A5, IL27RA, NEIL1, CD37, GLB1, ZDHHC21, HDAC11, CCDC154, SIGLEC11, KCTD7, RAB9A, TNS1, C1QTNF3, NOTCH4, AXIN1, CHST14, TOR2A, BTBD2, HSDL2, DNM3, IGSF22, OXER1, KBTBD8, SIGLEC12, EIF4EBP3, OXTR, LBX2, LSM14B, SLC39A10, CFD, GSG1, SNX30, SCIN, ZNF440, KIAA1549, PTPRD, AMY2B, APCDD1L, WDR59, ALDH6A1, SH3KBP1, SMCO4, PCDHGC3, FABP3, G3BP1, OTOA, EPB42, NUDT14, TKFC, HDAC5, CA13, PTPRN, ESYT1, IFI27L1, SMIM10, CDIP1, GUCY1B1, KCNG1, C9orf85, NPFF, MMP25, SPSB3, ZNF362, COX7A1, SIAH2, SNX29, ECH1, PPA2, RUNX2, TMEM255B, ALKBH4, NSUN4, SNCA, EZH1, COL23A1, MYOF, WDR19, CCDC107, OPRL1, PTP4A2, IGFLR1, SHLD1, ZNF589, CCL18, KITLG, INVS, INAVA, TTYH3, LAP3, MTCL3, EPAS1, ACAA2, PTX3, BEX1, TCEAL4, MYH7B, FGD2, TCN2, EIF2AK2, SDS, HEG1, DHRS1, KPNA1, GJA1, SOCS7, PLAU, APOBEC3A, VANGL2, ENAH, GREM1, ZNF490, DUSP6, ZNF256, STEAP2, CENPT, PIF1, TMEM38B, RASGRP4, SON, NFKBID, CNOT12, MPZ, TOMM7, DAPK2, NLRP12, PIK3IP1, TFG, GPER1, LYSMD2, DUSP28, MFGE8, TEPSIN, DNAJC10, DNASE2, MT1X, SDR39U1, PCSK4, IQCK, FCGR1A, LNPK, SEC31B, OGDH, TSC22D3, SLC24A4, CXCL10, EIF4G3, ABCC2, COX8A, TMEM134, KPNB1, FEM1C, PTPA, NDUFS2, ATP6V0D2, NUPR1, ITM2C, PLS1, GCNA, PGLS, DRAP1, GLRX2, SPNS3, RAB36, ACBD4, PRKCQ, NPIPB3, CD300LB, ZNF18, NICOL1, CDK12, C17orf58, SOX4, GPS2, PITPNB, PRRC2C, ZNF165, LAMC2, DHRS12, RBPJ, CIPC, ZDHHC20, TUBGCP6, CPTP, NMNAT3, CD69, ADAT3, DDTL, PAX5, SSBP2, ARAP2, TSPAN4, TTBK2, HADHB, TXNDC15, AMY1B, GLIPR1, KRT10, PTPRN2, SSH2, TNFRSF10B, FAM219B, COBLL1, TSPAN3, COA5, MT1A, NOMO2, SLC26A2, OFD1, AARS2, ANO10, ACSM5, DRC12, SFXN5, ADIRF, PLXNC1, MOK, NDRG2, GATA3, WDR91, HSBP1L1, RNF170, APH1A, HR, ACAD10, METTL23, EXOC3, CD27, H2AZ2, NTAN1, CAPS, PAIP2B, NCDN, TP53I3, SIRT2, REEP3, STK16, GTF2IRD1, NUP214, SLC4A11, AHNAK, TNFRSF18, UGDH, RIN3, ATRN, ZNF571, CARD14, SHROOM4, STK32B, IL6R, CXCR2, PRX, EVA1C, RAB3GAP2, SIGLEC5, BBX, ITGA3, ZSWIM5, NRIP2, PNPT1, MTHFD2, SFMBT1, CTTNBP2, COL7A1, TMEM87B, DZANK1, ZDHHC7, SMTN, RPGRIP1, LIPE, THUMPD2, YWHAG, SLC25A45, TCEAL1, PODNL1, IFI30, LINGO3, CALD1, LY96, KRT36, FHL1, KATNAL1, ARHGDIA, POM121C, DIABLO, CLU, TSNARE1, DHRS4, PPP3R1, AKR1C2, MPP3, PIGM, DNAJC1, AP4M1, CLDN15, ZNF775, ZNF395, ZMAT5, WDR70, HEXA, ZNF528, ABCB1, NFE2L3, TNFRSF14, LFNG, KCNJ10, HERPUD1, SKI, PCK2, KRABD4, JAKMIP2, HK3, RAD23B, CTNND1, ASCC2, KIFC2, ARHGAP45, G6PD, SLC25A35, CORO7, CASP10, GGACT, TBC1D2, FXYD5, HYI, ZBTB4, ZNF333, NAPSA, USE1, PELO, STAT1, SENP1, MYG1, PMEPA1, ADH5, PDK4, CSRP1, TMEM52B, TAP2, LMAN1, PLPP5, MYOM1, DNMT3B, SGMS2, VAV2, TP53INP1, EEF1D, MAX, NEK6, EXTL2, AVPI1, TUBB3, NDUFA1, ECI2, TMEM171, MIDEAS, ZNF875, FEZF2, RET, GRIN3B, DENND1A, GHRL, RABL3, FCGRT, APMAP, SLC41A3, CEBPD, PDLIM5, FAM229A, BMP8A, ADAT1, SEC16A, ARHGAP33, MYLK4, CLDN1, CD163, RRAGD, SULT1A2, SGK1, OPN3, LHX6, MRPL16, PLPP7, PDK3, PRR7, LOXL3, FGD6, FAP, SEMA6C, MGST1, UBE2S, BBS5, SIGLEC10, PEX6, GDPGP1, PLEKHH3, NRXN2, SLC35A1, PROCA1, ZNF652, PAK2, SNX6, CCL19, CENPE, RALY, PADI2, RUNX3, SCLT1, SP4, PSAP, HLA-DMA, SNX11, PBXIP1, SYVN1, IRF2BPL, FAM184B, TIFA, IQGAP2, DTNBP1, PHLDA2, NHSL1, RBBP9, ZZZ3, FKBP5, TNNT1, SLC7A1, CPNE9, SLC39A8, LRP8, ORAI3, ATP6V0D1, YPEL1, LIMA1, ARVCF, PIWIL4, ITGAL, RIOX2, QTGAL, GDPD3, ANXA6, SLC35B2, ZFAT, LMBR1, UCN, ARMC9, HSPA1A, GNRH1, SPPL3, HSPA4L, AKIP1, UCN2, MT-ND6, MAP3K6, MIGA1, ICA1, ZNF836, MROH7, TMEM168, TEF, TOP6BL, GTF3C4, USF2, TMTC2, CD74, CNPY4, SELENOI, SLC35D2, BBC3, ADA2, TRNP1, KBTBD11, ESR1, PSME2, LDAF1, SNTB1, CCR2, TRAF2, NEXN, LDB1, CALCOCO2, SNAPC2, SAFB, FJX1, H2AC25, SLC35E1, PPP1R21, TPD52, RFX1, GDF15, PCNT, SAFB2, APEX2, FBP1, KLHL15, PCYOX1, PHC2, ZDHHC9, MTRR, ZNF763, PSMD1, DCTN3, CNNM3, FRRS1, ADO, CELSR3, AMDHD1, PPP1R14C, CELF6, RAB39A, IKBKB, ADNP2, OLFM2, SNX1, ASIC3, FXYD6, PEX39, PLCB3, PDSS1, SMAD1, NOMO3, HMGXB4, DTX1, XPO5, RAB21, MT1F, ZNF69, MCRIP1, XYLT1, UQCRC2, SH2B1, KIAA1614, HLA-DPB1, C20orf96, PPP2CA, FOXQ1, MRFAP1L1, TMEM51, EFHC1, CYTH3, MPPE1, C16orf46, TSLIG3C, NUP58, NOMO1, CDS1, ANXA3, EGFL7, PAN2, RXRB, FUT4, ZFP14, CRACDL, IGBP1, SMDT1, RPS25, AMMECR1, SSH3, DENND11, GPR146, ITGA9, HSD17B11, NAPRT, SSC4D, XPO7, TNFRSF10A, IL18R1, KDM1B, LPCAT2, ATP2A2, IGF2BP1, PNN, MROH8, CREB3L4, KLF12, NANOS3, DIAPH2, IFFO2, STEAP3, TPM1, LYZ, COL9A3, LY6G5C, PFKP, PLAAT4, C4orf36, NPIPB5, TGS1, ATP6V0A2, NRSN2, GRK2, SLC8A1, CPNE1, AKR1C1, PPP3CB, CHRNA6, PDIA3, PPP2R1B, HPS1, ELAVL1, LIN54, SEC11C, ADAMTS2, MASP2, PICK1, METTL1, TMPPE, CCDC28B, APOL4, RCN1, SMS, TNFSF12, ZNF671, CNRIP1, HMGA2, SRI, S100B, BORCS6, TTC21A, PCDHGB7, CLN8, FLVCR1, ZFP28, ABHD17A, ATP5F1E, GNG7, TMEM14A, ERCC5, FAM241A, MYO5A, ZNF438, NATD1, CLEC10A, RPS20, SLC60A2, FBXO10, FOXC1, MGAT1, PNPLA7, PABPN1, TIGD2, LIMD1, LY9, TRAM1, NINJ2, LDLR, MT1H, SERPINF1, RTN3, TCF4, DELE1, STARD4, ACCS, COLQ, PPOX, SIDT1, TPD52L2, CORO1B, SH2D3C, ALDH9A1, ECHDC2, NDST2, ATP8B3, RASAL1, CADM3, SHISAL1, DNASE1L1, AMMECR1L, UQCRB, AGAP9, GRN, ARMH4, DLG5, GTF2H3, SLC25A26, CCL17, AAMDC, HSD17B4, NINL, CHSY1, CXorf38, SPNS1, RDH11, STMN3, LRRC8B, ATP6V1A, PEF1, PDK2, IFT57, WBP2NL, ARHGEF1, MADCAM1, CTNNAL1, SEPTIN9, SLC30A1, PEA15, EIF3D, STEAP1, RANGRF, DOCK11, FYCO1, CARMIL1, ZNF496, MLXIP, NUP153, LDHD, PCM1, TTYH2, FHIT, ZBTB2, UNC119B, ENO4, PPP1CA, ARHGAP15, NR1D1

Column: srep16882-s3.xls-Fig2_Yers-Salm-id
Caption: Supplementary Table S4
Genes (1390): UNC93B1, RGS20, BLCAP, TCEA2, CDKN1A, ZNF107, PGAP1, CCDC59, TRIT1, ZC3H8, PPFIA3, HMGCS1, CRTC1, HES4, ERFE, DDI2, FANK1, MBNL1, XRCC1, PPP4R2, UNC13B, DAGLA, NCOA2, NCOA7, HMGN1, ATXN7L1, TLR3, OPA3, NCBP2, ENY2, TIPARP, TRA2A, BASP1, ZNF551, PHACTR4, SESN3, RC3H1, DNMT3A, DYNLRB1, TRMT61B, MYLIP, PML, SNX22, PPARGC1B, NUDT16L1, MYL12B, GCNT2, AKT2, PTPN7, RSBN1L, POMT1, CDC27, MIEF2, ZNF783, TNK2, PI4KB, PHIP, ING5, ZNF416, BLTP2, TMEM170B, SIRT5, TMX1, NELFA, PPM1K, LPCAT1, SMARCA4, YEATS2, ZNF691, ETV7, SRSF4, TIMM10B, SLC22A5, MISP3, GAREM1, PTDSS2, CCND1, TTC39A, FAM117A, MOB1B, SFMBT2, SPAG1, THAP12, ZNF696, SYNPO, SP140L, CHTOP, MAP3K9, ATG3, CCP110, COG8, MAD2L1BP, CPAP, ST8SIA4, ITPRIPL2, CERS2, NAPA, PFDN2, LRRC59, EML3, TRIM26, HUWE1, S1PR2, SEC61B, AIDA, PHKG2, ALG14, DCUN1D4, GBP3, MITF, HLA-E, NEDD1, THRAP3, CASP8, STIMATE, TNFRSF1A, ATP6V1C1, ECPAS, PLCG2, OGFR, ATP6V0A1, LAMTOR3, MAGT1, DCAKD, RHBDD3, RTCB, ODF2L, MARCHF2, CPSF4, CATSPER1, GIMAP8, TEX10, TJP2, ATL3, DHTKD1, RABGAP1L, LYRM2, PSMB2, ZC3HAV1L, MIMS1, TREX1, DVL1, BLTP3A, NUDT17, RAB40C, ZNF234, PROSER1, HSPA1B, PER2, SDCBP, STAT5B, RETREG2, GIMAP2, AGO1, FLOT1, UBALD1, CHRNB1, AFF1, ZNF473, PSMA3, CCDC40, PARP10, ZNF789, FAM168B, NUCB2, PELI1, ZNF813, SAP30, TFEC, PHLDA3, HLA-B, FNBP4, RAI1, C8orf82, TKT, PDGFRL, CCNJ, MAN2A2, ANKS1A, NRP2, ABHD8, GBP7, SACS, CHCHD7, PRR12, SLC12A8, EXOC3L1, CAPN15, SUPT3H, ZBP1, LDLRAP1, SLC25A33, ADAM23, LRFN1, TRMT5, CXCL9, RAB12, KLHL35, OPN1SW, ACOT9, HDAC6, CELSR1, OLIG1, ZNF576, PSMA5, NXN, MID1IP1, ADAM12, PFKFB4, SUB1, INO80B, HLCS, CEMIP2, SPIRE1, RPP25L, TRAM1L1, PSMB9, UBTD1, STON2, THAP1, ARRB1, ZNF26, EGR1, UNC5C, BRAP, EPB41L5, GBGT1, SPRYD7, PPIP5K1, SNX12, MAPK13, NKRF, VAV3, AKAP8L, NEK7, PGM2, IFNB1, APOBEC3G, SHC1, CRNKL1, UBE2E3, PLEK2, CEPT1, PANK4, RFXAP, GOLGA4, FHOD1, BOC, ZMYM3, TOLLIP, MFN2, LIMD2, CGNL1, GFOD2, SYT17, GON7, NOCT, ARMCX1, PPARG, MRPL19, MAP3K3, KLHL36, SAP30BP, PPM1M, DHX30, TMEM184B, CALHM6, C6orf62, SIRT1, MORC2, ST6GALNAC4, C3orf38, GRK6, SLC25A17, CNDP2, NT5C3A, VAMP5, RBM22, EWSR1, RNF144A, SENP3, ANKFY1, USP22, CAST, LIMS2, FAR2, ZNF570, ZBTB14, RNF38, BLZF1, SLFN12, FRS3, KHDRBS3, MAP1S, FZD1, MTCH1, TBC1D14, RTP4, MGAT2, SP100, MAGI3, SNTB2, FPGS, PHF20, PLSCR4, CYBC1, RAD1, RBCK1, IBTK, CDK16, RND1, MMAA, P2RX7, SLC25A20, MTCL2, HSCB, NFATC2IP, INKA2, ARHGAP27, STAT2, ZNF516, MAST4, USP25, GAPDHS, CC2D1A, ANKRD37, GTF2IRD2B, SP110, ZNF34, MYO1A, KRABD2, PRKCE, PRDM15, NAV1, PSME1, C18orf21, RCAN1, AXL, TARBP1, DPY19L3, VASH1, SETD1A, ZC3H4, ATF7IP2, RUMY2, SEC23B, SLC25A11, HLA-F, APOL1, EXOSC4, SREBF1, ENG, SLCO4A1, SEC31A, RECQL, DBF4B, ANKRD13D, MASTL, SHFL, NMRK1, CLIC2, RPS6KC1, KRAS, MDK, RTL6, NAP1L5, CANX, RAB4A, TESMIN, CMTM3, ADD1, DOK2, SELPLG, GNB4, PLA2G12A, ASB1, NR6A1, EHF, TIGD1, OSBPL9, LEAP2, ADD2, SMAD4, EPSTI1, SH3PXD2A, GPR183, BLOC1S5, TBPL1, MRTFA, DEK, SRP68, ITGB1BP2, NFIC, DEF8, KCNC3, CCNYL1, CAPN10, TLDC2, TUFT1, IFITM1, ZNF174, PLEK, CXXC5, TPRG1L, TMEM63A, RAB18, MCRIP2, MARCHF5, INSR, KLHL18, PARP14, MORN4, LTV1, TMEM121B, PDCL3, CMC2, ZNF664, GRAMD2B, STK11, RAB11A, TASL, KIAA2013, CYB5R1, JOSD1, USP20, RGL2, RNF215, MTA3, KLHL22, CDKN2AIP, BCL2L13, TMEM131, PPP2R3C, CTRL, ZNF286A, ADAP1, PHF13, MOXD1, FHIP2A, ZFTRAF1, CIRSR, SAP130, PAM, TRIM69, CEP170B, TYW5, AKR7A3, FAM3B, SLC10A3, NADK, PLXNB2, RBM17, CAPZA1, PTPRU, ADCY6, CSPG4, ARL11, PIK3R2, C3orf80, ZNF354B, CUL4B, C2orf76, TRMT2B, TMEM117, SMG7, GAS2L1, GOPC, SH3GL1, MRTFB, IFT27, SLC39A13, FAM20C, DDO, SUFU, EXT2, ZCCHC10, ELF2, USP9X, SLC31A1, ZNF345, PRRT3, TTC5, CFAP46, MRFAP1, GRPEL1, PHOSPHO2, RRAGC, SCRN1, OMG, EAF2, STX5, DOP1A, CFAP418, HACL1, PCED1A, VEZF1, GIMAP6, KCNJ2, NGRN, IST1, FGD5, CBLL1, PRKAR2A, HLA-G, COASY, ACOT11, NMD3, SMYD4, CCSER2, C8orf58, GGA1, ZNF343, HTRA2, TUSC2, EIF1AD, GUCY1A1, PLEKHH1, SPATA25, ORC4, CLK2, PLEKHO2, ZNF136, ZFP41, HESX1, USF1, CPNE8, SPTLC2, CHD3, DYNC1H1, SEMA3A, BRI3, ALDH3B1, HAL, SLC22A1, SQSTM1, NIM1K, DENND10, RCOR3, TENT4A, IFI35, KCNS3, DNAJC13, GOLIM4, POP1, TAPBP, PTPN6, PCIF1, SEC61G, PTK2B, PI4K2B, S100A11, OAS2, ZNF442, GPATCH11, PISD, BRD3, DYNLT1, VCL, CASTOR1, SAMHD1, CUL1, TP53BP1, FGFRL1, PPP1R26, HNRNPM, SLC22A16, FAM76B, OSGIN1, HSH2D, CAPRIN2, PLEKHG4, ZCWPW2, HSPA8, CCDC183, LRRC4, DECR1, HEATR4, RGS1, SAP18, PTP4A3, PARD3, DNMBP, TMEM54, SECTM1, RNF138, AGPAT3, ZNF607, SAMD10, DENND4A, FUT7, PHETA2, ENTREP3, CGGBP1, NAT14, DDX3X, KLF3, MEX3B, ACTR3B, COA6, CHST7, RAPGEF3, PANK2, ZNF527, PTGS1, ATF2, PGBD4, GLS, KLF11, NT5DC2, P2RY6, TGFBR2, VIM, SPDYE3, ADCY3, DAPP1, PPP2R2A, CSTF2, CSTF3, FLT4, PRSS23, GASK1B, ANKIB1, DYNC1LI1, SCARB2, HELQ, TMCO4, DNAJB11, SYCP2L, PIK3CD, HERC5, CCZ1B, RANBP3L, DCP1B, CFAP157, PAIP1, PSMB10, ACVR2A, NUDCD1, ZNF747, RUMY1, INTS15, ZNF354A, KAZN, DCLRE1B, RBM7, TMEM255A, OAS1, CACFD1, ADAMTS10, ZFAND2B, GCFC2, POPDC2, HNRNPH2, SEC61A1, GNG5, GNAI3, ZNF777, C4orf33, EPOR, BICD1, SEPTIN4, PLAA, PELI3, UBE2E1, OSBPL10, IFI27, TLR4, CDK5, ZBTB48, CLPB, PLEKHF2, MTFMT, KLF5, SLC30A7, RASA4B, GFPT1, FRAT2, YAE1, NME8, UBTF, ADAM19, SSU72, NAIP, CACNA2D4, FOS, MLH3, DDX60, TM9SF2, ISCU, POC1B, UQCC6, B4GALT4, E2F7, SELENOO, DTWD1, CPEB2, VENTX, SETX, MRPL43, WDR86, TMEM237, RIPOR1, TPM3, DEFB1, DHX58, PGF, MAIP1, BICD2, NRAS, PRKACA, CERS6, CMTM4, NEDD4, UPF3A, ZNF283, GOLT1B, TSHZ1, ARHGAP17, PCGF5, RAB11FIP4, CLPX, MAPK11, ARHGAP12, LRRC8A, AMPD2, BCL2L14, ABHD2, BLOC1S4, DERL1, EXOSC9, TIPE2, RELL2, CXCL11, CLASRP, COQ9, PLCD3, SPATA2, SPSB2, CEP57L1, SPIN3, ZNF133, BLOC1S3, PLEC, HPCAL1, LACTB, COPG1, TMPRSS13, FRS2, NMI, GLT8D1, INPP1, NAT9, TCHP, FAM3A, WDR17, USP51, EBF4, MORF4L2, ZNF628, RNF7, TMED2, MGAT4B, POLR1F, TACSTD2, WDR43, ZNF418, GRK4, ZNF273, DGKZ, EMP2, PSMB8, DYRK2, TMSB10, NARS1, KLHL26, CLIP4, SF3B4, KAT2B, CCDC9, ALDH1L2, SNAPC4, TAF1C, PRAM1, GORASP1, ELOVL6, NECAP2, TEP1, DCDC1, FAM89B, CTNNBL1, PARP11, R3HCC1, CEP250, KANSL1L, ZFYVE26, ARPC5, KCNMB4, CR1L, MPG, FRAT1, AMOTL2, IL18, PPP1R9B, ACTR3, MBLAC2, DNAJC25, TRAFD1, ZNF500, TRIM5, HNRNPCL1, ABITRAM, WASHC4, USP33, MAPKAPK3, ARL8B, MOAP1, CSNK1E, MARCHF1, WDR83, KCTD6, CERK, MED17, NARF, GALNT3, DFFA, CMTM1, CPEB3, BAK1, DDHD1, ZNF749, LRRC3, NANS, INTS12, RUBCN, ZNF354C, RGMB, DENND1C, MDGA1, TTC9, NHLRC3, BET1, GIMAP5, CCDC50, MESP1, SIGLEC1, XYLT2, PLS3, NFATC1, TTC13, MOGS, GRB10, SSB, TRAK1, IFI44, CLPP, LIPG, SPR, CPOX, MNDA, CKLF, ARL16, CFAP184, ABHD16B, ABHD6, TWF1, SETD3, RABGGTB, SLC36A1, ZDHHC13, CUL2, SPATS2L, TIAM2, KIR2DL4, PACRGL, IFITM3, PHF23, FADD, GATAD2A, NSD1, ZNF16, CDC42, ZNF668, RETREG1, TOR1AIP2, CXXC1, CDC73, PALS1, PDLIM2, COL5A3, MEX3D, ELF1, COPB1, DNAI3, LRRC51, RNF31, FLYWCH1, DDB1, TNKS2, GPRIN3, PLCL2, ADPRS, NEK8, CASKIN2, TRIM21, SMCHD1, LYPD3, HLA-A, MRPL52, GIT1, RXRA, SYNGR3, ITGA11, UBE2L6, ZNF552, CPM, C1orf216, CACNB1, ZNF599, ACAD8, ABI2, USP46, RNF114, EXOC2, TBL1XR1, ALKBH5, LBP, STT3A, S100A3, PPM1H, ZNF568, KCNJ11, DGKG, DCBLD1, ANKRD40, CCNC, LTA4H, DIP2A, JUP, RBM43, FYTTD1, CCDC22, CNTLN, TMEM62, RAB1A, TWF2, ZNF219, BST2, POGZ, TRIM14, LRRC75B, NEMP1, VCPIP1, MBD4, SSBP3, HAGH, MFN1, PDXP, INSYN2A, ZC3HAV1, ATAT1, VAV1, RRBP1, STXBP1, BTAF1, RNF44, ZXDC, CKB, ZDHHC18, RNF220, IL31RA, AKAP7, XPO6, GNL1, TMEM140, UBE2M, HVCN1, LGALS3BP, KMT5C, RBMS2, WHAMM, PTPRA, WDPCP, MEN1, LNPEP, DUSP10, SLC41A1, ABHD18, EVI2A, JAK2, TYW2, TMEM263, PLPPR2, BRCA2, RGL1, RIPK1, OTUB2, NAA16, TK2, ARHGAP35, CNN2, TIA1, GBP2, MKKS, CHST12, GNG4, CCDC88A, RIMS3, NXT2, MGAT4A, ATPSCKMT, MYEOV, STK38, ABCB5, ZBTB42, FNDC4, SERPING1, GPR31, CMTR1, PLPP6, MAML2, COLGALT1, MAP2K6, PGPEP1, GZF1, MAP4K4, DENND2D, RAD21, TBL2, ERF, GPR180, KYAT3, GADD45A, FBXO7, SLC29A3, PKN2, SLC71A2, ZSCAN22, MVP, SNAI3, EVI2B, B2M, MIER2, INA, TGFB2, FOXP1, MIEF1, ZNF287, ZFX, APOBEC3D, UBOX5, TICAM2, PEX10, SERPINB1, SPART, ZNF467, PLIN2, PAQR5, RNF121, SNW1, SLC66A1, KIF26A, FMR1, ARHGEF6, CTSO, LAG3, RBM3, METTL13, SFXN3, GRAMD1B, PKD1, TNFSF18, TANC1, ABRAXAS2, C1GALT1, PRKCA, MAT2B, ENTPD5, TM6SF1, HSPB1, TRIM6-TRIM34, YPEL3, CARD11, UBE2F, MIA3, BPNT1, NDUFC1, C16orf54, TNFSF10, DENND1B, PDIA6, PRXL2C, HIP1R, TOM1L2, GSE1, MARS2, PDP2, ZNG1B, ZNF20, NCKAP5L, RO60, TNFSF13B, SYDE1, KCTD15, KIAA0232, SGPL1, HLA-C, FAM156B, CARD16, IFI6, RASSF3, ZNF101, ADPRM, SAMD4A, ERP27, RASA4, SAMD9L, CTSS, NUB1, NICN1, UBA7, MR1, CAPN3, SMU1, TP53I13, MAEA, TMEM229B, TAGLN, NT5C2, OLFM1, SH3BGR, CTF1, STIP1, SETD7, AIRIM, ZNF835, TXK, TRADD, PKIG, CLDN14, NFRKB, CRCP, ORMDL3, SMARCE1, ATP10A, PLEKHA4, LYAR, MAPKBP1, VPS29, EFTUD2, TRIM37, FBXO21, SUCNR1, FKBP1B, DNAAF2, PSMA1, ABCA6, CD164, PRSS35, LAMA2, CNIH3, TMEM69, TTC8, OXLD1, MTA1, SACK1G, KIAA0040, DBNDD2, SPCS2, MAPDA, APOL2, ARL6IP6, RRP1, ELL3, ZNF550, MED22, CEP19, TCTN2, TENT5A, HNRNPC, LARP1, HDAC2, ARHGAP9, THBS3, KIF1C, BCKDK, CASP3, PYCR2, POLM, CACHD1, H3-3A, TLR8, TMEM87A, ST6GALNAC6, TBX6, RPL36AL, PITPNM3, RBM39, MARCHF7, LARP4B, ZDHHC8, S100A13, TBC1D9B, IFI16, STAP1, SLC35A5, CDC123, GIMAP4, ING3, RAB8A, MOV10, ZNF71, DCTN4, SLC15A2, ADAMTS5, ARHGAP18, IER2, PSMA4, ASTL, MIIP, SLCO2B1, STARD5, PTCHD4, APOBEC3F, C5orf22, C17orf67, TAOK2, ACBD5, CHD4, SGK3, SAA1, PRPSAP2, RASSF2, BCO2, SMARCA5, ZSCAN18, MRPL51, MRI1, TGM1, DROSHA, BAG1, CLIC1, UBP1, DDX27, PACC1, ANGEL2, EZH2, CCM2, DOK1, LIMK1, ANXA7, FCHSD2, RRM2B, CLEC2B, RAPSN, TMEM123, POLG2, ZFP64, ZNF250, GSDMD, TTC38, ANO6, NUAK2, PHF11, NFIX, PGBD2, RDH14, CCSAP, ALMS1, TXNDC11, JMJD1C, VPS37B, REPIN1, GET1, TULP4, GPR35, ATP13A1, UBE2G1, MPZL3, SAMD9, DCTD, CDC34, ZFP69B, RPIA, KREMEN2, SP140, PSTPIP1, TMEM144, DAZAP1, PRRG4, GTPBP1, YWHAQ, SASH1, CSDE1, TUSC1, GMPR, NAA40, PHF10, SFXN1, RPAIN, TAF5, USP4, IFT74, LASP1, LONP1, PLCB1, MRPL44, SS18L1, RPS19BP1, FAM110A, EHBP1, INSM1, DAAM1, MICB, GPSM1, SIDT2, MPLKIP, ADAMDEC1, CR1, GLI3, KIAA0513, FAM228B, PSMA2, MBLAC1, TMCC2, TEX261, CNP, PTPRK, USPL1, SEPTIN11, SLC12A2, RNF217, FERMT3, LIPT2, RIMOC1, RGCC, RTL8B, OPHN1, ZNF77, ZNF566, EMP1, INPPL1, KRR1, WDTC1, IP6K2, INTS6L, PIGA, CPXM1, PRSS36, TENT2, USP28, ARHGAP25, SP2, FBXO45, KLHL8, AMPH, GANC, SMTNL1, KHDRBS1, PRR3, WASF2, SNX7, CHST10, ANKRD27, ZNF786, INSIG1, RRP12, DCUN1D5, EFNA4, NR2F6, GPC3, TIPE1, SRP54, ZNF337, ANO5, CACNA1A, MRPL32, AMIGO2, TATDN2, IL17D, TRIM22, PLAT, SLC38A12, CCZ1, EID2B, AHDC1, CORO1C, OSBP, C1GALT1C1, TNN, WHR1
